Gene lists read by software from the paper's tables and supplementary files (Rummagene). Names were converted to human gene symbols, whatever the organism studied; row order is not kept.

Genes (35): IGF1R SP1 ISL1 PLAG1 AMH HELB KISS1 NELL2 NPY LHFPL1 EIF2AK3 OPRK1 TACR3 PTGER2 ESR1 FAS NCOA2 NRG1 FST PRLR TAC3 CGA LHCGR IRF2BPL GSK3B LEPR INHBC HCRT HCRTR1 USP26 SPOCK1 GNRHR LHB GRIA1 POU2F2
Column: 12863_2025_1365_MOESM1_ESM.xlsx-Hoja_1-Gene

Paper: PMC12570696
